Paper: PMC10928219
Source: Rummagene, which extracts columns of genes from supplementary tables. Genes are given as human symbols even where the study used another organism, and not in the table's order.

Column: 41598_2024_Article_55779.nxml-Table_2-Gene_name
Genes (74): RETN APCS CNOT1 AHNAK GAPDH AZU1 GGH DNHD1 PPIB SERPINC1 IQSEC1 HSPA5 LYZ S100P DMBT1 SCN8A S100A9 BPIFB2 NRAP JCHAIN P4HB PIP DEFA3 SERPINA1 MYH13 PSMB9 HBB CP PRTN3 MUC5AC MIDEAS MSN RNASE3 ACTN4 CSNK1G2 TTN AZGP1 SERPINB10 ELANE LCP1 MPO KLK1 HSPA1B TPM4 RPRD2 DEPTOR ANO8 C6orf58 PGLYRP1 SERPINA3 VASP LTF AMY1A SERPING1 LCN1 H4C16 HP S100A8 CST4 SERPINB1 C4A C3 ANXA1 PABPC4 SERPINB3 NRK MYH14 NCOA6 ZNF280D MAP7D3 SMR3B PIGR ZG16B A2M

Column: 41598_2024_55779_MOESM2_ESM.xlsx-Supplementary_Table_S3-Unnamed_2
Genes (46): FBN1 IBSP C9 BGN UBC COL1A2 COL5A2 SERPINF1 SERPINC1 F2 FGL2 HSP90B1 COL3A1 F7 PROZ VTN MGP COL1A1 COL5A1 SPP2 IGFBP5 FN1 COL24A1 CLEC3B PCOLCE FMOD LUM CLEC11A AHSG SPARC ARID1B COL22A1 IGF2 NUCB2 DCN F10 DPT SERPINA10 TNC PROC TGFB1 COL11A2 CHGA CHAD COL12A1 OMD

Column: 41598_2024_55779_MOESM2_ESM.xlsx-Supplementary_Table_S4-Unnamed_2
Genes (74): SERPING1 NME1-NME2 LCN2 RETN SERPINC1 VTN COL1A1 S100A8 PLBD1 ORM1 TANC2 CORO1A AMY1A CROCC DSP LTF CP PPP1R12A SERPINB8 CEP290 SERPINB3 AZGP1 SERPINB10 DSG1 RNASE3 SERPINB1 CTSG SKAP2 S100A12 C6orf58 SERPINF2 PRSS1 ACTB PPIB AZU1 UNC13A MPO S100A7 APCS C4A S100A9 CTSS MMP9 GGH RHBDL3 LYZ ACTN1 C4BPA PRCP PGLYRP1 COL1A2 GM2A C3 S100A6 TTR BPI PRTN3 VASP PIP SERPINA1 ZFYVE1 HSPA9 PSAP ZNF280B SERPINA3 ELANE HNRNPC SERPINB6 A2M CDA MSN RNASET2 ZG16B DEFA3

Column: 41598_2024_55779_MOESM2_ESM.xlsx-Supplementary_Table_S6-Unnamed_2
Genes (51): B2M DEFA3 CST4 GM2A PSAP ELANE SERPINA1 BPI SLPI HBB AZU1 PRTN3 PPIB COL1A1 FGA S100A8 TF HBD H4C1 HBA1 ZG16B CRISP3 LTF SERPINC1 COL1A2 PGLYRP1 PIP LRSAM1 ABHD6 APOA1 FGG SPARCL1 LYZ SERPINA3 CTSG SERPINB1 S100A9 KLK1 SERPINB3 KRT1 DIP2C CST1 MPO FGB ANXA1 C3 AZGP1 AMY2A C6orf58 A2M RETN
